Source: Rummagene, which extracts columns of genes from supplementary tables. Genes are given as human symbols even where the study used another organism, and not in the table's order.

Genes (544): PTGER1, ARHGEF1, GALNT15, TNN, PRICKLE2, UGT1A8, KRT82, NPDC1, MYO1A, PLXNB1, SLC23A1, RASA1, LAMA3, CUBN, LAPTM4B, NECTIN2, NOLC1, TSR1, CETP, DRC7, IREB2, PADI3, CSMD2, DAZAP1, KCNH6, SLC12A1, RND3, MED16, ACVR1, WASL, SH3TC1, TMEM225, NUCLEOLIN, ETV3L, MORF4L1, ARSD, VRK3, RABAC1, STRIP2, ABAT, ZNF717, CYP4F22, SMYD4, AKAP9, SH3TC2, PRKD3, DNAH7, F3, PRSS53, AKT2, GPC4, AHRR, PDE4B, TIGD4, KLF1, GFOD2, CELSR1, USP19, VAPB, OR4D9, CCDC170, OR1D2, MOSMO, C15orf61, TATDN2, CANX, EFCAB7, CLCA2, FAT2, BBS2, NEDD1, UBR4, LARGE1, ANO8, SAMD4B, ACAN, SREK1, XIRP2, ZFPM1, PDE7B, SOWAHA, CCR7, NLRP7, IL7, SPG7, KRTAP1-4, CHAF1A, LDHAL6B, CHD8, ZFYVE28, TTN, ZDHHC12, EML2, SEMA6C, CTSO, TMEM270, CDH6, SCN4A, TRARG1, GJA9, DENND4B, ASIC3, SPEG, ABCA4, SLC7A3, TUBA3D, ZFAND2A, ACTL7A, UGP2, OR10G6, NEB, SYBU, DENND4C, ALG9, SERPINC1, SPEM2, ACAP3, KLHL5, ATP2A3, DOCK2, SGSM1, ZSCAN32, COL6A6, VSIG8, MROH7, TRPM1, PPP1R2, ADSS1, SLC1A1, COMMD1, OR13C5, DMRT1, FGR, PPL, FCRLA, SGSM2, RYR3, H2AC15, OR10A5, TRIM46, KMT2C, CNN2, CAPN3, WDR89, CYP2D6, SCAP, PKD1, ALPL, NHSL3, OR6C4, TUBB1, TEKT4, STRADA, CD83, KRT73, ATOSB, PPP1R3B, RBM19, ABCC10, FAM227B, ZNF274, DDX51, CDSN, DEPDC1B, SEMA4A, ZFP3, GPR158, ATP13A1, SAC3D1, TOGARAM2, DCAF5, CCN1, POLR3E, MAP3K9, BCAS1, UNK, SULT4A1, PCDHGA10, SART3, GHITM, PASK, INTS11, DNAJC6, CPZ, ID2, PGC, ABCC1, ARSI, ANKRD33, RIOX2, PRKCE, TSEN34, ZUP1, PEAR1, SPATA31A1, ST20-MTHFS, PCDHA3, WASHC2C, CEACAM19, MTUS1, TAF1C, TRHDE, UNC45B, PRKCG, TTC8, RGS4, ANKRD66, NRAP, INSM1, DNAH1, ZHX3, ZNF792, ADGRB1, PDCD11, C12orf75, KCNV2, OGFOD3, PCDHA6, NOTCH1, BCOR, FAT3, TTC28, AGRN, TINF2, TTC7A, DTHD1, CYBRD1, DNAAF1, TEKT1, ANK1, GPRC5A, NBPF10, RFX2, NDST2, PARP9, KRTAP5-4, NEK4, ESPN, EPS8L2, OR4Q3, DYNC1H1, BAG5, NRP1, CRYBG3, YBX3, PRRT2, CHD1, POLR3H, BBS1, MYO10, SCN2A, MBD2, CRYGS, ZC3H18, NCOR1, ADGRV1, CAPS2, NUP214, SPMIP4, ZNF594, KIF17, AUH, CSMD1, PATE1, SLC45A4, FCRLB, VOPP1, BCR, CHLSN, DMRTB1, TNK2, IGSF3, CCN4, GP2, EPB42, RNF216, IER5L, TMC8, MEF2A, C17orf100, EP300, CRY2, BAIAP3, LASP1, TAF5, SNX30, ALKBH8, SYNPO, GPR179, PIEZO1, CMYA5, KANK4, TTC21A, HPS5, CLTCL1, MUC16, RNF6, CUEDC1, DENND2A, ARHGEF6, SEMA3G, MYBBP1A, RTKN2, DUSP8, TTBK1, UPK3BL1, GLP1R, SKIC3, OR52B4, SRRM3, PLPP1, SLC26A1, MYO15A, GFM2, MAGI3, ZNF852, KLHL21, GARIN1B, ANKRD13D, STARD9, MCMDC2, PDK2, PSMB11, IFT140, CSMD3, ABTB3, NUTM2A, MYO9A, MARCHF2, GXYLT1, MDGA2, KRAS, TNXB, CNGB1, OTOF, MAP1B, PICK1, SIN3A, AGAP1, ACSBG1, HSPB2, DMRT2, AMZ1, NEK8, NAA25, PDGFRB, PLEKHM2, SREK1IP1, ME1, CTTNBP2NL, TBXAS1, MYOM2, CTDSP2, PABPC1, PTOV1, INO80D, SDR39U1, ROBO3, AHDC1, TSPOAP1, MRPL16, INCENP, PDXDC1, FAM194C, PCDH7, KLHL22, CCDC188, DGKD, FAM209A, STAMBP, CNTN5, FUT8, RCAN3, DNAH11, PABPC3, CCNG1, DBH, PLCXD3, CDRT4, FGD4, ALG3, BLTP1, SDK2, LCMT1, FNBP1, NEDD4, POTEC, PCGF1, AKR1A1, LGALS8, SAMD9, ADCY10, DCHS2, PCDHGC3, TRIM10, KIF9, HMCN2, OR4C16, NBPF1, FRG2C, UBR3, RIOK1, IL7R, ZNF232, CTBP2, FBXW8, ITIH3, ZKSCAN2, TMPRSS9, VWA2, APBA1, COX10, C1QTNF4, C3orf62, KMT5A, MAN1C1, SRC, RASD2, VARS2, GASK1A, SLC6A20, MED13, TMA7, MANSC1, PRKCSH, RBMXL3, BIRC6, SLC9B2, TMPRSS3, FRS3, CHPF2, SARM1, KLHDC4, OPA3, ANKS6, POC5, FANCA, ZFYVE9, ITPR3, CABIN1, TTLL2, DHTKD1, SDCBP, MAP3K11, AHNAK2, PSAPL1, CFAP58, COL1A2, OR2T7, LRRIQ3, LAMA1, EFNB3, OR1E2, KLHL28, CLIP4, FAAP100, VCF2, RIBC2, USP34, TYRO3, HSP90B1, PARL, RNF150, NCMAP, IL27RA, MGAM2, SYNJ2, MAP3K1, OR2T2, ASTL, HMGCR, DCTN4, ZIK1, GPS1, FOXD4L1, LAMA5, POTEE, HLA-G, ANKRD36C, ATP7B, ANGPTL8, FRMPD1, FREM2, GAD1, NBAS, CEL, RPAP1, COQ9, BTNL9, HDAC11, RPL3L, PHACTR4, DNAI3, SELENBP1, PYGM, ELP1, RASGEF1B, GRB7, FRG1, RPS6KB2, GCKR, FANCL, MYRF, MTMR6, PRDX3, RAPH1, SLC6A3, SOWAHC, TUBGCP6, PHF19, MAMSTR, CDC27, IGFL2, MCM6, SDHA, MAGEE2, AGMAT, CRAT, ERCC2, EML6, PADI1, MAP4, MTR, SLC23A2, YLPM1, KIAA1671, ATP12A, TTI1, RBL1, BRIP1, GABPA, ATP8B1, HYDIN, ZNF497, HDIP1, HMGN5, GAPDHS, VAT1L, ARSG, ASXL1, ADAT1, TP53INP2, RGS11, PTPRA
Column: 12881_2020_1074_MOESM1_ESM.xlsx-Sheet1-Unnamed_6
Caption: only males are affected, we initially carried out X-panel sequencing of the index patient (F**1**)  Additional file 1: Supplementary Table S1. List of qualitative rare variants identified from four patients and unaffected father of index family

Paper: PMC7318400
